Source: Rummagene, which extracts columns of genes from supplementary tables. Genes are given as human symbols even where the study used another organism, and not in the table's order.

Genes (103): ABTB2, ADAM20, ARHGEF1, CD101, CD180, CD96, CDC50B, CDK10, CNR2, CRTAM, CSHL1, CXCL9, CXCR3, DDX24, DDX3X, DHX8, DLEC1, DPYS, FDX1, FLT4, FNDC3A, FPR2, FPR3, FTL, FXYD7, GALNT3, GK2, GLO1, GOLGA4, GPR171, GTF3C1, GYG1, HELZ, HEXA, HINT1, HMGCL, HS3ST2, HTT, IFT38, IL17A, ITGA2B, ITGAX, ITIH4, KCNA5, KCNN3, KRT1, LAMP1, LCP2, LEPROTL1, LRRC36, MAP3K3, MED13L, MMP17, MT2A, MTRF1, MYO7A, NCR1, NOL9, NUBP1, OSBP, P2RX7, PADI4, PDCD1, PDCD6IP, PLXNB3, POU6F1, PRDM4, PRDX1, PRDX6, PREB, PRRG2, PTTG2, RAE1, RAPGEF6, RGS1, RNMT, RXRG, SDS, SIRPG, SLC12A1, SLC6A12, SMARCA4, SON, SORCS3, SPTAN1, STAP1, TBX21, TCF20, TECPR2, TESK1, TNFRSF13B, TOMM20, TRAF3IP3, TRIM25, UBAP2, VSIG4, XCL1, ZBTB11, ZBTB40, ZNF154, ZNF426, ZNF609, ZNF76
Column: KEPI_A_2318506_SM1164.xlsx-Table_S2-Unnamed_24

Genes (103): ACAP2, ADAMDEC1, ANKRD55, ATF6, ATXN7, BAG3, BUD31, CBY1, CD180, CD96, CELA2A, CERT1, CHMP7, CLEC10A, CLEC5A, CNKSR1, COL5A3, COX6A2, CUBN, CUEDC2, CYBA, DDX24, DNAJB14, DR1, DSP, ELL, ELP3, EPN2, F13A1, FKBP15, FNBP4, FPR2, FTL, GIPR, GMFB, GNAT2, GNLY, GP1BA, GPI, GRM4, GTF3C1, GYG1, GZMH, HCK, HEXA, HEXB, HIF1A, HNRNPH3, ICOS, INPP5B, INTS5, ITGAX, ITK, KCNJ5, KIFC3, LILRB4, LTC4S, MAPK13, MGAT5, MNDA, MORC2, MTF1, MYBPC2, MYO16, MYO1F, NAA16, NDUFB3, NUDT9, P2RX1, P2RX7, P2RY10, P2RY14, PAX5, PCIF1, PLCG1, POLR3E, PRDM2, PRL, PRMT3, PRP4K, PSD, PTGIR, PWP1, RBM39, RPL38, RPS6KB1, RRH, SHANK1, SIGLEC8, SLC25A12, SNAPC2, SNRPD1, SON, SRY, SUPT6H, SUPV3L1, TGM3, TPO, TSPAN32, USP6, WWP2, ZBTB39, ZMYND11
Column: KEPI_A_2318506_SM1164.xlsx-Table_S2-Unnamed_25

Genes (99): AFTPH, AKAP6, ATXN7, CCL1, CCR2, CCR9, CD96, CIITA, CLEC4E, CPA2, CXCR3, CYFIP1, CYP11A1, DEF8, DNAJB1, EDC4, EFNA2, FBXL5, FBXO21, FCAR, FPR3, GIMAP4, GLB1, GMIP, GNG5, GOLGA4, GPD1, GPR171, GPR183, GPR52, GRM6, GUCA1A, GZMA, GZMH, HIPK1, HK3, HNRNPU, HPS1, KCNK7, KCNN3, KLRG1, KRT1, KSR1, LMTK2, LYL1, MARK3, MAST1, MC4R, MED17, MS4A5, MYO1F, NCAPH, NDUFS6, NFE2L2, NKG7, NMUR1, NUDCD3, OBSCN, PAK2, PAX5, PIP4K2B, PNOC, POP5, POU6F1, PRDX1, PSMD10, PURA, PYHIN1, RAC1, RETREG3, RGS13, RNF2, RPS21, RRS1, SEC24A, SERP1, SETD1B, SGSM2, SNX1, SP140, SPINT2, SPTA1, STAG2, SUPV3L1, TNFRSF4, TNPO1, TPP2, TPR, TPT1, TRAT1, UBASH3A, USP16, USP36, USP47, USP7, VPREB1, VPREB3, VSIG4, YAF2
Column: KEPI_A_2318506_SM1164.xlsx-Table_S2-Unnamed_26

Genes (96): AGFG1, CCL13, CCL7, CCL8, CD180, CD96, CEPT1, CFP, CHMP7, CLEC5A, CNIH4, CPB1, CRTAM, CSRP3, CXCR3, CYSLTR2, DAD1, DDX31, DEF8, DYNLT1, EIF3E, EIF4G2, FCAR, FCER1G, FGL2, FKBP15, FOXP3, GIN1, GNLY, GPD1, GPR15, GRB2, GZMA, GZMB, H2BC3, HAUS3, HEXA, HEXB, HMGN4, HSPA6, HUWE1, ICOS, IFNAR1, IL10, INHBC, ITGAX, KDM6B, KLF15, LAIR1, LCP2, LEPROTL1, MAP3K9, MFN1, MTMR3, MTR, NCK2, NDUFB2, NFKB1, NR2C1, NUDCD3, NUP50, OLIG2, P2RX7, PAX5, PGAM2, PIK3R2, PLEKHM2, POLR1G, POU2F2, PPP1CA, PRDM10, PSD, PTPN12, RAB3IL1, RAPGEF6, RPL38, RRAS2, SF3B4, SPTAN1, STATH, TAF10, TBCC, TCF3, TCL1A, TCL1B, TPO, TRAF1, UBN1, UBXN4, VENTX, WDFY3, XPC, ZC3H13, ZMYND11, ZNF155, ZNHIT3
Column: KEPI_A_2318506_SM1164.xlsx-Table_S2-Unnamed_27

Genes (94): ABTB2, ADAMDEC1, CCL17, CCL22, CD209, CDK10, CFAP298, CIAO3, CLEC5A, CSN1S1, CUBN, CXCR2, CXCR6, DDOST, ENTR1, ERH, FCN1, FCN2, FCRL2, FKBP15, FRS2, GGA2, GTF3C1, GYG1, GZMB, GZMK, H2BC13, H2BC14, HAUS3, HERC3, HEXB, HNRNPA0, HSF4, ICOS, IL10, IL12B, ITGAX, ITK, KCNC3, KCNJ1, KCNJ10, LAMP1, LEPROTL1, LIN28A, LTC4S, MAPK13, MED13L, MFN1, MGAT5, MMP17, MRTFA, NCK2, NFKB1, NMUR1, NOP53, NRBF2, NTRK1, P2RX7, PEX19, PHKG1, PHKG2, PNOC, PRDM2, PRF1, PRG2, PTTG2, RAB3GAP1, RABGEF1, RAPGEF1, RBM5, RNF7, RNH1, RPL38, RPS16, SETD5, SIRPG, SP140, SPIB, STAP1, SYN3, TBL2, TERT, TNFRSF4, TNFSF11, TPO, TPP2, TSC1, TSPYL1, TUT4, UCP3, VPREB3, YLPM1, ZBTB1, ZC3HAV1
Column: KEPI_A_2318506_SM1164.xlsx-Table_S2-Unnamed_28

Genes (92): ACAP2, ADAM20, ADAM21, ADAMDEC1, ADAT1, ARHGAP15, ATP6V1H, CCL18, CCL8, CDC14A, CEP250, CRTAM, DNASE1L2, EPN2, ESD, FAM193B, FCRL2, FGF8, FGR, FNBP4, GGA2, GPR171, GZMH, GZMK, GZMM, H2AX, H3C1, HCK, HOOK2, HRH4, HSPA6, ICOS, ITGAE, JOSD1, KARS1, KCNJ1, KCNJ5, KCNMB1, KDM3A, KRT2, LAMP1, LEMD3, LYL1, MAPK13, METTL9, MGST3, MRPL12, MSL3, NAGPA, NCAN, NCK2, NFRKB, NXF1, OSBP, PAX5, PGK1, PGLYRP1, PIKFYVE, PLXDC1, POLR3E, POU2F1, POU4F2, PRDM4, PTGER3, PTGIR, RAB1A, RPS21, SACM1L, SERP1, SIGLEC8, SIPA1L3, SIT1, SLC1A2, SLTM, SMG5, SOX14, STX4, SYPL1, TNFRSF4, TNK1, TNKS2, TOP2B, TPO, TRAT1, TREM1, UBP1, UGP2, USP4, WDR18, WDR45, ZAP70, ZNF609
Column: KEPI_A_2318506_SM1164.xlsx-Table_S2-Unnamed_29

Genes (91): ACAP1, ADAM18, ADAM21, ALG5, ASTE1, ATP6V1H, CACNA1G, CCL1, CCL22, CD180, CDC14A, CHST5, CIAPIN1, CLEC4E, CYLC2, DIDO1, DPAGT1, DPEP2, DUSP11, EIPR1, ELOC, FBXL8, FNTA, FOLR2, FPR2, GGNBP2, GJB4, GMIP, GPATCH8, GPR171, GZMA, GZMM, HAUS3, HIPK1, HLA-DQA1, HMOX2, HRH4, ICOS, IDE, IKZF3, INTS5, KCNJ5, KIF22, LAIR1, LSM14A, LTBR, M6PR, MAP2K1, MEFV, MS4A4A, MSR1, MSTN, MTR, NCK2, NCR1, P2RX1, P2RY13, PABPC3, PGR, PLXDC1, PRKCB, PTGDR, RALA, RARA, RENBP, RPRD2, RPS11, RRAS2, SCNN1D, SEC61A1, SETD1B, SLC17A4, SLC39A1, SLC66A1, SLC6A12, SORCS3, SPAG9, STAP1, TBX21, TERT, TKTL1, TNFRSF13B, TNFRSF4, TRADD, TRAT1, UBASH3A, USF2, USP36, USP6, ZAP70, ZNF200
Column: KEPI_A_2318506_SM1164.xlsx-Table_S2-Unnamed_30

Genes (92): ADAT1, AKAP6, ASTE1, BCAS2, BTN2A1, CCL23, CCL7, CDC14A, COMMD9, CXCL9, CYP2A7, CYSLTR2, DDX31, DNAJB1, DRD4, ESS2, EXOC1, FOXP3, FPR2, FUBP1, FXYD7, GABPA, GDF10, GGA2, GIMAP6, GMPPA, GREB1, GZMB, H3C1, HCK, HIPK1, HLA-A, HRH2, HS3ST2, IL2RA, IRF4, KCNK13, KCNQ4, KDM6B, KIFC3, KLHL3, KTN1, LAMP1, LEPROTL1, LYL1, MEFV, MMP17, MMP19, MMP25, MYO16, NAA16, NARS1, NCK2, NDFIP1, NDUFA8, NMI, NTRK1, OFD1, P2RY10, PAK2, PGK1, PNOC, PRDX6, PTGIR, PTPN4, PYGM, RAB14, RENBP, RGS13, RPS16, S100A12, SIT1, SLAMF8, SLC11A1, SLC17A1, SLC30A4, SNPH, SNX2, STAP1, STK11, STX18, TBX21, TMEM39A, TMUB2, TRAF3IP3, TRAT1, TREM1, TSPAN32, TYROBP, UBN1, VPREB1, XPNPEP2
Column: KEPI_A_2318506_SM1164.xlsx-Table_S2-Unnamed_31

Genes (88): AKR7A2, ANKRD55, ARFRP1, ARPP21, CCL7, CCL8, CD244, CDC14A, CDC40, CIRSR, CNKSR1, COG2, CYP2C19, DHX16, DLEC1, DNAJA1, DRD5, EDC4, ELOC, FBXL8, FN3K, FOXP3, GCC1, GLUD1, GPR171, GPR3, GZMK, HADHA, HAMP, HERC1, HK3, HLCS, IDH3B, IL21R, IL2RB, KCNN3, KDM3A, LAMP1, LDHB, MAP3K9, MBOAT7, MLH3, MMP19, MNDA, MRTFA, MS4A4A, MS4A6A, MSR1, MTF1, NCK2, NDUFA8, NDUFS8, NRBF2, NUBP1, OSBP, PHF20L1, PIK3R2, PLCL1, POU2F2, PTPRA, RB1, RELA, RIC3, RPP38, RPUSD2, RXRB, SIPA1L3, SLAMF1, SLC66A1, SNX2, SPIB, SRRM2, STX4, TBX21, TCF20, TCL1A, TCL1B, TRADD, TYROBP, UBA3, VAMP8, VPREB3, XPNPEP2, YAF2, YIPF1, ZBTB11, ZNF197, ZNHIT6
Column: KEPI_A_2318506_SM1164.xlsx-Table_S2-Unnamed_32

Genes (84): AAK1, ABTB2, AGFG1, AGK, AMZ2, ARHGAP15, ARPP21, ASTE1, BCL2L10, CCL24, CDC14A, CGRRF1, CLIP1, CORO7, DCC, DEF8, DENND1A, DLEC1, DNASE2B, FGF6, FRS3, GPR4, GZMM, H2AX, HAO2, HCK, HDAC1, HRH4, IFNG, IL21R, IL2RA, IL4, KLRG1, LAX1, LRIG2, MARCO, MIOS, MMP19, MSR1, MTHFR, MTO1, MYO1F, MYO9B, NARS1, NDUFB3, NDUFB6, NPY5R, NUMB, P2RX1, POLQ, POLR2A, PRDX1, PSMD9, PTTG1, PZP, QRSL1, RAE1, RBM19, RNGTT, RUSF1, SDHB, SGSM2, SH2D1A, SHANK1, SIGLEC1, SIRPG, SLC18A2, SLTM, SNX3, SPEG, SPIB, STX18, SYPL1, TEX264, TFAP4, TRA2B, TRADD, TRAF3IP3, TRAT1, TREM1, TREML2, TTLL4, TYROBP, UBE2D1
Column: KEPI_A_2318506_SM1164.xlsx-Table_S2-Unnamed_33

Genes (89): AFTPH, AMZ2, ARHGAP33, BTNL8, CCL4, CCL7, CCR9, CD84, DLEC1, DNAI2, DNAJB14, DPEP2, DPP6, FCF1, FKBP2, FRS2, FRS3, GIMAP4, GPR171, GRIK3, HAUS3, HIC1, HINT1, HIPK1, HK3, HLA-A, HMGN4, HNRNPUL1, HRH4, HSPA6, IL10RA, IL3RA, IL5, KALRN, KLRD1, LILRB1, MAPK13, MARCO, MBD4, MED6, MFN1, MGAT2, MSL3, MSR1, MT2A, MYOZ1, NCF4, NDFIP1, NDUFS2, NDUFS3, NDUFS8, NXPH3, OSM, P2RX7, PAK2, PAX5, POLR3E, PPP3R1, RABGGTA, RBM34, RO60, RRH, SAMSN1, SF3B4, SIGLEC8, SIRPG, SLC25A44, SLC66A1, SMAD2, SNRNP70, SPATS2, SRC, STX4, SYPL1, TCL1B, TMEM39A, TNFSF14, TPO, TRADD, TRAF1, TSHB, TSPAN13, UPK3A, UQCRC2, WBP11, YLPM1, ZNF154, ZNF638, ZNF639
Column: KEPI_A_2318506_SM1164.xlsx-Table_S2-Unnamed_34

Genes (89): ACBD4, ADAMTS8, AGFG1, ANKRD55, ATP6V0E1, ATXN7L1, CCL8, CCR9, CD164, CFP, CHMP7, CNIH4, COL5A3, DEF8, DHX34, DLEC1, DSP, EIF2B5, ELOC, ESPL1, FCRL2, FIP1L1, GH2, GMIP, GYS2, HLCS, HMOX2, IFT38, IL10RA, IL12RB1, IL9, ITGAL, KIF22, KLRG1, LILRB1, LMTK2, LONRF3, LTB4R2, MAPK13, MCF2L2, MMP25, MORC2, MS4A6A, MT2A, MYBPH, NDEL1, NDUFS5, NDUFS6, NEUROG1, NFS1, NMUR1, P2RX7, P2RY10, PCDHA10, PDE4A, PDE6H, PNOC, POLR3E, PRDM4, PRDX1, PRG2, PSMD10, RBL1, RIC3, RMND5A, RSRC2, SDCBP, SIRPG, SLAMF1, SLC13A2, SLC30A4, SLC30A5, SLC5A7, SMR3B, SOCS3, TADA2A, TERT, THAP1, TMEM70, TNFRSF4, TRPM6, USP36, USP47, VAMP8, VASP, VIM, WDR6, ZIC3, ZNF37A
Column: KEPI_A_2318506_SM1164.xlsx-Table_S2-Unnamed_35

Genes (89): ADAM21, ALG13, ANKRD55, ARHGAP17, ARMH3, ARPC5L, ATP6V1F, BEST1, CBY1, CCL17, CD84, CD96, CDC50B, CFP, CLDN14, CRTAM, CUX2, CYSLTR2, FBXO21, FCRL2, FMO1, GIMAP4, GNA13, GNB3, GSTO1, HCRTR2, HIPK1, HNRNPF, HNRNPH3, HSPA6, ICOS, IFNG, IL10, IL13, IMPDH1, IP6K1, JMJD6, KIF14, KLRB1, LAG3, LAMB4, LILRA5, LONRF3, MARCO, MBOAT7, MLX, MLXIP, MSL3, MYBPH, NCDN, NOS2, OBSCN, P2RX7, PARP11, PDCL, PEX14, PFN1, PIK3R2, PLP2, PLXDC1, PNLIPRP1, PRDM2, PRKAR1A, PTPN12, PTPRA, RGS1, RRAS2, RRP1, RRS1, S1PR2, SEC62, SLC38A7, SLC49A3, SNTB2, SNX1, SPATS2, STUB1, TAL1, TMUB2, TXN, UBA5, UBE2Q1, USP10, WDR74, XPC, ZDHHC18, ZFYVE9, ZNF154, ZNF335
Column: KEPI_A_2318506_SM1164.xlsx-Table_S2-Unnamed_36

Genes (84): ADM2, CCL19, CD163, CDH19, CDKN2AIP, CGRRF1, CLDN14, COQ10B, CORO7, CXCR2, DIDO1, FAM193B, FSHR, GALNT8, GGA2, GOLGB1, GPATCH8, HIPK1, HMGN4, HNRNPU, IFNG, IL10RA, IL12RB1, IL2RA, ITGAL, ITGB1BP1, KCNMB1, KLRD1, LEPROTL1, LST1, LTK, LY86, MAPK13, MARCO, MFN1, MRTFA, MYO7A, NPAS1, ONECUT1, P2RY14, PARP11, PCMT1, PEX19, PGGT1B, PLA2G2D, PLCH2, PLP2, PLXDC1, POLR2A, POU4F2, PTEN, PTGER3, PVRIG, RABGGTA, RECQL5, RIC3, RPN2, RRP8, RRS1, SLC30A4, SLC49A3, SMC6, SNX2, SNX3, STX4, TMEM185B, TOX4, TPSAB1, TRAF3, TRMT61A, TUT4, UBA5, UBE2O, UBXN2B, USP7, UTP20, VAV2, VPS53, WASHC5, WDR59, ZC3HAV1, ZNF202, ZNF548, ZRSR2
Column: KEPI_A_2318506_SM1164.xlsx-Table_S2-Unnamed_37

Genes (85): ADM2, ARHGAP33, BAG3, CA14, CA5B, CABIN1, CBLL1, CCL23, CCR9, CD84, CDC50B, CIAO1, CIRSR, COLQ, CUBN, DCTN6, DNAJB1, DNAJC2, DPEP2, FBXL8, FBXO24, FNBP4, FYCO1, GABRA4, GCC1, GMEB2, GP9, GPR171, HAMP, HIPK1, HRH4, HS3ST2, IL10RA, IL12B, IL2RA, IL2RB, IRF3, ITGB7, LAG3, LDHAL6B, LTBR, LY86, MAPK13, MCM9, MRTFA, NCK2, NDST2, NPPA, NSMAF, NUP214, OR7A5, OSBPL7, P2RX7, PLD2, PLXDC1, PPP1CB, PPP3R1, PRKCB, PRMT1, PSMD10, PTGIR, PURG, QDPR, RENBP, RNASE2, RRM1, S100A11, S1PR2, SCRN1, SH2D1A, SHISA6, SIPA1L3, SLC1A2, SLC30A4, SMAP1, SMC4, SMC6, SNPH, STX4, TCL1A, TECPR2, UBQLN2, WDR11, ZBP1, ZNF208
Column: KEPI_A_2318506_SM1164.xlsx-Table_S2-Unnamed_38

Genes (73): AAK1, ACAP1, AGPS, AKAP8L, AP1M2, ARHGEF11, ASTE1, ATP6V0E1, BCAP31, CCL1, CDC14A, COPS7B, CUL1, DLEC1, DPEP2, EIF3E, EXOC1, FCRL2, GAD2, GCC1, GJC2, GPR65, GRIN1, HTR1B, ICOS, IL2RB, IL4, IMPDH1, IQGAP1, ITGAL, KHDRBS2, KIF2A, LAIR2, LONRF3, LY86, LYL1, MAN2C1, MARCO, MCF2L2, MYOT, NGDN, NOP53, NPPC, NUDCD3, PLEK, POP5, PPP1CC, PRDX1, PRG2, PSME1, PTPN12, PTPRA, RAB1A, RASL12, RGS13, RNGTT, S100A11, S100A12, SELP, SH2B1, SIX5, SLAMF1, SLC6A12, TACC3, TCL1A, TRAF3IP3, TREML2, TRPM6, TSTD2, USP15, VPS33A, ZBP1, ZBTB1
Column: KEPI_A_2318506_SM1164.xlsx-Table_S2-Unnamed_39

Genes (75): ACTR3, AHDC1, ANKRD11, ANKRD34C, AP3B1, ARHGEF11, ATP6V0D1, BCAP31, BTNL8, C19orf53, CAMKK2, CCL7, CDC50B, CDS2, CEPT1, DDX31, DPEP3, FBXO40, GGNBP2, GIMAP6, GK2, HDLBP, HTR5A, IL4, IL5, IPCEF1, IRF4, ITGB1BP1, ITK, KCNMB1, KDM3A, KIF11, KLRB1, MAN2C1, MAP3K6, MARCO, MARK3, MBD4, MEN1, MORC2, MRFAP1L1, NCDN, NCR3, NEK4, NOP56, PABPC4, PEX19, PHF3, PNMA3, PNOC, POU2F2, PPP2R5D, PRKAR1A, RAB3IL1, RALA, RAPGEF6, RB1, RELA, RGS9, RRH, RXRB, SELPLG, SGSM2, SLC1A2, SMC6, SPIB, STRN4, STX4, SYN3, TCL1B, TNRC6B, TRADD, TRAT1, TSPAN13, USP48
Column: KEPI_A_2318506_SM1164.xlsx-Table_S2-Unnamed_40

Genes (71): ACAP1, ATP6AP2, ATP6V1F, BAIAP2, BMP10, CCL7, CCL8, CCR9, CD163, CDK13, CLEC3B, DNAJC4, DPP8, ELOC, FXYD7, GIMAP6, GNAT2, GNL2, HS3ST2, HUWE1, IFNA1, IL12RB1, IL18RAP, IL5, JAK3, KCNMB1, KIF22, KLHL3, KLRD1, KRI1, LEPROTL1, LILRA1, LILRB1, LTBR, MAP3K10, MARK3, MMP25, MORC2, MRPL12, MT2A, MTDH, MYO3A, NDEL1, NDFIP1, NOP53, P2RY10, PABPC4, PPM1A, PPP6C, PPWD1, PRM1, PTGDR, QDPR, RENBP, RGS11, RRS1, S1PR2, S1PR4, SACM1L, SETD2, SIVA1, SLAMF1, SLC18A2, SLC6A12, SPRING1, STAG3, TBX21, TMSB10, TSHB, USP36, ZNF428
Column: KEPI_A_2318506_SM1164.xlsx-Table_S2-Unnamed_41

Genes (70): ADAT1, AFG3L2, AMZ2, ARPC4, ARPP21, ATP6V0D1, BAIAP3, CCDC25, CCL1, CCL18, CCL22, CCL8, CD101, CD163, CLIP1, CORO7, CROCC, DDX50, ESYT1, FBXL8, FEV, GIMAP6, GNRHR, GSTO1, IGF1, IGLL1, IL12RB1, IL13, IL21R, IMP4, KALRN, KIF22, LAG3, LAIR1, LSM14A, LSM6, LYL1, MAP3K13, MAP3K3, MBOAT7, MSH3, MYO1F, MYO3A, NUMB, PIKFYVE, POLR1G, PRKACA, PTCH2, PTGER3, PTPRS, RAB1A, RAD21, RBM5, RECQL5, RRS1, SDS, SIGLEC1, SIT1, SLC9A6, SNPH, SNRNP70, SOS1, TNFRSF12A, TRAT1, UBE2D1, USP10, USP33, VSX1, WWP2, ZDHHC18
Column: KEPI_A_2318506_SM1164.xlsx-Table_S2-Unnamed_42

Genes (64): ACBD4, ADAM20, ANKRD55, ARHGAP15, ATP6AP2, BCAP31, BTN2A1, CCL19, CCL7, CD164, CEP350, CER1, CORO7, COX5A, EIF4E2, GALNT8, GPR171, GPX5, HNRNPA0, ICOS, IL12B, IL13, INPP4A, JMJD1C, JOSD1, KCNN3, KLRG1, KTN1, LAIR2, LARP7, LEPROTL1, LILRB4, LRRC36, LST1, LTK, LY86, MAN2C1, MAP3K11, MAPK6, MED31, NDUFB1, NKG7, NME6, PCDHA5, PICK1, POLR3E, RAB3A, RAB5C, RAD23B, RBM3, SDHD, SDK2, SDS, SP140, SPTAN1, SRC, SYPL1, THAP1, TOR1AIP1, TRAT1, UBASH3A, UBXN2B, VTI1B, WDR46
Column: KEPI_A_2318506_SM1164.xlsx-Table_S2-Unnamed_43

Genes (67): ARFGEF2, ARHGAP33, ARHGEF11, ATF7IP, BAIAP2, BCL2L11, BTBD7, CALCOCO2, CBLL1, CCL22, CCL8, CD84, CIAO1, CRLF3, CTR9, DLEC1, FXYD7, GGA2, GNLY, GPR171, GRIN2B, ICOS, IGSF6, IKZF3, INPP4A, ITGAL, KCNJ9, KRT10, LCP2, LDHB, LILRB4, LMTK2, LY86, MAP2K1, MARK3, MCM9, MMP26, MNDA, MTO1, MYOT, NDUFB2, NKRF, NUP214, NXF1, OTUD7B, PDCD1, PNMA3, RAB8A, RAD17, RALA, RENBP, RNF6, SAMSN1, SDHB, SH2D1A, SLTM, SS18L2, SSR2, STAT2, SUMO3, TADA2A, TCL1B, UBE2C, UBE2Q1, USP6, VSIG4, WDR74
Column: KEPI_A_2318506_SM1164.xlsx-Table_S2-Unnamed_44

Genes (63): AKAP6, CCL18, CCL24, CCR2, CD180, CDKN2AIP, CNOT1, CRTAM, CXCL9, DEPDC5, EMILIN1, FBXL8, FKBP15, GRM6, HRH4, HS3ST2, HSPH1, IL21R, IPCEF1, ITGAL, ITGB7, KCNJ13, KIF4A, LILRB2, LIM2, LONP1, LUZP4, LY86, MAN2C1, MAP3K3, MAP3K7, MARCO, MARF1, MNT, MPHOSPH6, NDUFS6, NOP53, NPRL2, PLCG1, PRDX3, PTGIR, RAPGEF6, RENBP, RGS1, RGS13, RPAP2, RPL5, SH2D1A, SNX2, SPATA7, SPC25, SPEG, SRC, TAF10, TCL1B, TMEM147, TNFRSF13B, TRAF1, TRPM6, UBE2O, USP39, WDFY3, YLPM1
Column: KEPI_A_2318506_SM1164.xlsx-Table_S2-Unnamed_45

Genes (61): AIPL1, ARHGEF11, CCL19, CDK5RAP1, CLIP1, COL5A3, CPNE6, CRTAM, CXCR6, DEPDC5, DOK2, ELOC, ERP29, FAM193B, FASTK, HAMP, HCRTR2, IKZF1, ITGB7, KBTBD4, KLRG1, KRT12, LAG3, LILRA2, LTA, MAP3K11, MED13L, MEN1, MTF1, MYL2, MYO1F, NCAPH, NKG7, NYX, OR7A5, PARP11, PDCD6IP, PMS1, RAB5A, RBM15, RBM25, RGS13, RPL8, RXRB, SLC1A2, SMAD2, SPINT2, SSX3, STAG3, STAP1, STX4, TAL1, TBCC, TCL1B, TGOLN2, TNFRSF4, TRAT1, VSIG4, VTI1B, WDR82, ZBTB11
Column: KEPI_A_2318506_SM1164.xlsx-Table_S2-Unnamed_46

Genes (61): ACAP2, ARHGAP15, CAMKK2, CCL24, CCL7, CD160, CEPT1, CFP, CIAPIN1, CIRSR, CLEC5A, CYP20A1, DNAJB14, EFR3A, ELOC, FOXP3, FXYD7, HLA-DPB1, HPS5, HS3ST2, HSPB7, HSPH1, KIF2A, KRT19, LAIR2, LILRB4, LILRB5, LSM6, MAGOH, MAP3K10, MKI67, MNDA, MSL3, MYL7, NFE2L2, NTRK1, PABPC3, POLG, PSTPIP1, RELA, RPN2, RPS3, RRH, SCAMP2, SIRPG, SIT1, SLC18A2, SLC6A12, SMC6, STAP1, TBC1D5, TCF20, TEC, TRAT1, TRIM48, TSLIG2, TXN, TYROBP, UBASH3A, VPREB3, ZNF780B
Column: KEPI_A_2318506_SM1164.xlsx-Table_S2-Unnamed_47

Genes (61): ADAMDEC1, BCL2L11, CCL18, CCL25, CD163, CD300A, CERT1, CLIP1, COQ2, DIDO1, DIPK2B, DPEP3, DYNLT1, EMILIN1, FKBP15, FXYD7, GDAP2, GIMAP6, HNRNPUL1, HSD3B2, IFT27, KHDRBS2, KIF22, LCP2, LILRB1, LLGL1, MLX, MNT, MSH3, NFKB1, NKG7, NUCLEOLIN, NXPH3, OSBPL7, P2RY4, PACS1, PADI4, PCNT, PLP2, PLXDC1, PNMA3, POLR1G, PPP2R5C, RPS6, SCAMP2, SDS, SLC11A1, SLC6A12, SNRNP70, SP140, TFRC, TPSAB1, TRA2A, TTLL4, UBASH3A, UQCRC2, USP36, VPREB3, WBP11, ZBTB17, ZC3HAV1
Column: KEPI_A_2318506_SM1164.xlsx-Table_S2-Unnamed_48

Genes (60): ADAMDEC1, AGPS, ARHGEF11, ARPC4, ATP6V1H, ATXN2L, CCDC87, CD101, CD300C, CLEC4E, ELL, FBXL8, FXYD7, GGNBP2, GPR171, HAUS3, HSPH1, HTN3, IKZF3, ITSN2, LAG3, LILRB4, LIM2, LRRTM4, LTC4S, MORC2, MYO1F, NCAPH, NDUFS5, NEK2, NFKBIB, PDCD1, PDE6A, PHKG2, PLXDC1, PPP1CB, PRF1, RNF103, RPS19, S100A10, SAC3D1, SDHB, SIGLEC1, SLC4A5, SLC5A2, SOS2, SP140, SPR, STAG3, TDRD7, TRAF1, TRAF3, TSLIG2, TSTD2, UBQLN2, USP47, VAMP8, VSIG4, WDR6, WNT16
Column: KEPI_A_2318506_SM1164.xlsx-Table_S2-Unnamed_49

Genes (57): ATP6AP2, BCAP31, CA5B, CNOT1, CUL1, CWF19L1, DIPK2B, DNAI2, EFR3A, FGL2, FIP1L1, FRS2, GGA2, HDHD5, HIPK1, INHBC, KBTBD4, LAIR2, LTA, LY86, MAG, MARCO, MRTO4, NAA16, NKG7, NRAS, NUBP1, OS9, PFN1, PLCG1, PNOC, PPP2R5C, PRKACA, PRKG2, QRSL1, RNPEPL1, S100A12, SLAMF1, SLC66A1, SLCO1C1, SNTG2, SRC, SRP54, STAM, SYPL1, TAB2, TBX21, THAP1, TMEM131, TRAT1, TUFM, U2AF2, UBN1, UQCRC2, VSIG4, WDR82, ZCCHC4
Column: KEPI_A_2318506_SM1164.xlsx-Table_S2-Unnamed_50

Genes (59): AAK1, ALDH1A2, ANKRD55, ARHGAP15, ATF7IP, ATP6AP2, CCDC88A, CLEC5A, COL5A3, CREBZF, CRLF3, DDX24, DDX4, ERP29, FAM120A, FBXL8, FKBP15, HECW1, IMP4, KCNA5, LCP2, LILRA1, MKI67, NCDN, NCF4, NCR3, NDST2, NRBF2, NUP160, NUSAP1, OSM, PDE4A, PLP2, POLG, POMC, PPM1F, PRDM4, PSMC5, PTEN, PTGDR, RRP1, SDS, SH3BP2, SIPA1L3, SIRPG, SLC25A31, SNX3, SOD1, SSR4, STX4, SUZ12, TADA2A, TIE1, TMED5, TNKS2, TRAF3IP3, USF2, WSB2, XPC
Column: KEPI_A_2318506_SM1164.xlsx-Table_S2-Unnamed_51

Genes (58): AGPS, AHSP, BCL2L13, BIN2, BRPF1, C1orf174, CD84, CFP, ELOC, GIT2, GPSM3, HSPB6, ISCA1, KCNJ10, LILRB3, LILRB4, LIM2, MAP3K7, MARCO, MNAT1, MYO15A, NDFIP1, NPTN, NSMAF, P2RX7, PCDHB11, PDE6D, POLD2, POLR3E, POU3F3, PPP2R5C, PSME1, PTPN4, RAPGEF6, RARA, RRAS2, RRS1, SAMSN1, SCRT1, SIRPG, SLAMF8, SLC11A1, SOCS3, SP3, SS18, TCF25, TGOLN2, TNFRSF13B, TREM1, TRIM46, TRPM1, ULK4, UPF2, UQCR11, USP36, UTP6, WASHC4, ZZZ3
Column: KEPI_A_2318506_SM1164.xlsx-Table_S2-Unnamed_52

Genes (58): AGPS, AICDA, ANKRD55, ARHGAP15, ATP2C1, ATP6V0E1, CHST5, DNAI2, DNASE2B, ESS2, FBXL4, GGA2, GMEB2, GTSE1, HRH4, HYAL2, IMP4, KIF5A, LILRA2, LILRB5, LTA, MLX, MRTFA, MSH3, MUC6, NAGPA, OBSCN, PABPC4, PAK2, PCIF1, PKD2L1, PLP2, PPIB, PPID, PRF1, PTGDR, PTPRC, QRSL1, RNASE2, SASH3, SDS, SFXN1, SIGLEC7, SLAMF8, SLC26A4, SORCS3, SPAG9, SRP9, STAP1, STX5, SYT5, TAL1, TMEM41B, TNFRSF13B, UBASH3A, USP14, USP15, VSIG4
Column: KEPI_A_2318506_SM1164.xlsx-Table_S2-Unnamed_53

Genes (55): AIPL1, ARID5B, CCR2, CD163, CDC50B, CEP55, CLPB, DCLRE1C, GABARAP, HAMP, HSPB6, ICOS, ITGB1BP1, KRT2, LAX1, LILRB4, MARCO, MS4A5, MYH4, MYO16, NDFIP1, NEK2, PFN1, PGK1, PLXDC1, PPP1CB, PTGDR, PTGER1, PTPN4, PTPRCAP, RBM10, RGS11, RGS19, S100A6, S1PR2, SDS, SH2D1A, SIGLEC9, SIPA1L3, SLC30A10, SNX11, SNX5, STAP1, SUPT6H, SURF2, TEC, TG, TMSB10, TMUB2, TRAF3, TREX1, UBE2Q1, USP36, ZNF219, ZZZ3
Column: KEPI_A_2318506_SM1164.xlsx-Table_S2-Unnamed_54

Genes (54): ADAMDEC1, ATP6V1F, CD163, CD84, COLQ, DNAI2, DNASE2B, FCRL2, GABARAP, GCC1, HAUS3, IL21R, LECT2, LILRB2, LILRB4, LIMD2, LONP1, MAP3K13, MAP7D1, MCF2L2, MKI67, MS4A4A, MYH8, N4BP3, NFKBIB, NSMAF, PGLYRP4, PHLDA2, PITPNA, PNMA3, PPID, PPP1CC, PRKACA, PTPN4, PTPRA, PURA, QRSL1, RAD17, RBM25, S100A10, S1PR2, SEC62, SIGLEC8, SLC24A2, SLC49A3, SNX4, STAP1, TFEC, TPSAB1, TRMT61A, TSN, TUG1, VSIG4, ZNF81
Column: KEPI_A_2318506_SM1164.xlsx-Table_S2-Unnamed_55

Genes (54): ADCK2, AGPS, ANGPT4, ANKRD55, ATP6V1F, CD180, CDC16, CNIH4, CRTAM, DDX31, FKBP15, GGA3, HPGDS, HRH4, IGSF6, LIN28A, LONP1, MAP2K1, MAPKAPK5, MNAT1, MYOZ1, NEUROG1, NMT1, NOP53, OBSCN, ORMDL2, PIKFYVE, PLA2G2D, PPP1CA, PPP2R5D, PRPF38B, PTEN, PTPRC, PZP, RBL2, RFX2, RNF103, RPH3A, RTN3, S100A12, SPC25, STAP1, TBC1D13, TNNT3, TREML2, TRIP4, UBE2D1, UBE2D2, VPREB3, VSIG4, WDFY3, WTAP, ZNF674, ZXDB
Column: KEPI_A_2318506_SM1164.xlsx-Table_S2-Unnamed_56

Genes (49): ACAP2, AP1M2, ARL8B, ASXL2, ATP6V1D, BTNL8, CD163, CDC14A, CDC50B, CHMP7, CLEC10A, CLEC5A, COMMD9, CTDSP1, GLRX2, GSTO1, HSP90B1, ITSN2, LILRB1, LONRF3, LSM2, MARCO, MBL2, MSH3, N4BP1, NOTCH4, OBSCN, PDE4A, PPP6C, PRF1, PTGIR, PTPRCAP, REM1, RFX1, RGS1, RGS13, RSRC2, SH3BP2, SLC5A7, SMG5, STAB1, TBC1D9B, TRAT1, TSPAN13, UBE2D3, UPK3A, USP10, ZNF212, ZNF638
Column: KEPI_A_2318506_SM1164.xlsx-Table_S2-Unnamed_57

Genes (50): ARHGEF11, CCDC81, CD300C, CIAO1, CLEC3B, CLEC5A, CNBP, COX5A, CPSF1, DERA, EDC4, FBXO38, FKBP15, GIMAP4, HDAC7, IGSF6, IL17RA, LILRB1, MC4R, MKNK1, MS4A5, NECAP2, NEK2, OMG, P2RY10, PDCD6IP, PDE6D, PSMA3, PTP4A2, PTPN11, PURA, RAB5A, RARA, RIC8A, RPN1, RPN2, S100B, SLC35E1, SLC49A3, SNX4, SPG21, STAM, TREM2, UBASH3A, UBE2G1, VPREB3, WDR46, ZC3H3, ZXDB, ZXDC
Column: KEPI_A_2318506_SM1164.xlsx-Table_S2-Unnamed_58

Genes (50): ADAMDEC1, AHNAK, ARHGAP17, ATP6V1F, BCAP31, BET1L, CAMK1G, CCL4, CD300C, CDC50B, CIAO1, CYFIP1, DAP3, DNAJC13, EIF3A, ELL, FCRL2, FXYD7, HAUS3, HS3ST3B1, IL17RA, KCTD5, LILRB1, MEFV, MOGAT2, MS4A4A, MTO1, NDEL1, NDST2, NDUFAF1, NFKBIB, PRKN, PSMB2, RAD21, RBL2, RELA, RNASE2, RPN2, SDS, SHCBP1, SIRPG, SLC26A4, SNTG2, TAS2R14, TPD52L2, VPREB3, WTAP, XCL1, ZNF133, ZNF264
Column: KEPI_A_2318506_SM1164.xlsx-Table_S2-Unnamed_59

Genes (49): ABI1, AGPS, ARHGEF11, CCDC81, CLEC5A, CLIP1, CTR9, EIF3G, FBXL5, FBXW4, FXR1, KBTBD2, KCNIP2, LILRA1, LILRB4, LONP1, LY86, MEP1B, NBAS, NDST2, NKG7, NRBP1, PLEKHM2, PMP2, PPID, PSMC4, PVRIG, QRSL1, RANBP1, RFX1, RIC3, RNF113A, S100A6, SDK2, SDS, SHBG, SLAMF1, SLC66A1, SLCO1C1, SNTG2, STAM2, TCTN2, TEDC2, THUMPD1, TNKS2, UBE2D1, UBE2D4, ZDHHC18, ZDHHC3
Column: KEPI_A_2318506_SM1164.xlsx-Table_S2-Unnamed_60

Genes (48): ABI1, AGGF1, ANKMY1, ARHGAP15, ARHGEF11, ARPC4, ATF7IP, BLTP1, CLEC4E, DDX4, DEPDC5, DNAH17, EMILIN1, FKBP15, FYCO1, GSTO1, HPS4, IGSF6, IPCEF1, LAX1, LILRB3, LILRB4, MAP3K9, NMT1, PABPC4, POU1F1, PPP1CA, PSMD13, RBM3, RIOX1, RNF103, S100A10, SAMSN1, SBF1, SH3GLB1, SLC1A7, SLC6A13, SNTB2, TNFRSF12A, TOMM7, TRADD, TRAPPC2L, TRPM3, UBXN2B, USP4, UXT, WDR74, ZZZ3
Column: KEPI_A_2318506_SM1164.xlsx-Table_S2-Unnamed_61

Genes (47): ATP6V1H, BAG3, BEST1, CCL1, EMILIN1, FBXL8, GJB4, HRH4, HS3ST2, LILRA2, MANF, MFN1, MOGAT2, MS4A4A, MTHFD2, NPY5R, PDE4A, PKP4, PPEF2, PRF1, PTCH2, PTPN4, QRSL1, RGS1, RGS11, RIPK1, S100A12, SCAMP2, SIGLEC7, SLTM, SMG5, SMPD2, SNUPN, SSR2, TBCC, TLR7, TREM2, UBE2O, UBE2Z, UTP6, VENTX, VSIG4, XCL1, ZC3HAV1, ZMPSTE24, ZMYM1, ZNF638
Column: KEPI_A_2318506_SM1164.xlsx-Table_S2-Unnamed_62

Genes (47): ACBD3, ACTR2, AICDA, ARID5B, ATP6V1D, CCL4, CD84, CD93, CEPT1, CIRSR, CNIH4, COMMD9, FBXW4, HIGD2A, IARS2, ITGA8, KLRG1, NOC3L, NTRK3, OBSCN, PDE6D, PGLYRP4, PHLDB1, PLXDC1, POLR3K, PRB4, PRPF18, PSMA1, PTGES2, PTPN7, RIOK3, RPL4, SCAMP2, SEC24A, SH3BP2, SIGLEC9, SIRPG, SNAPC4, STX18, STX4, TAF1B, TCOF1, TMEM70, UNC50, VSIG4, WAS, YJU2B
Column: KEPI_A_2318506_SM1164.xlsx-Table_S2-Unnamed_63

Genes (46): ADAMDEC1, ANKRD55, ARL8B, ARPC4, ATP6V1H, B4GALT3, BAIAP2, BCAP31, CCDC88A, CCL7, CDC16, CDKN2AIP, DCLRE1B, DCLRE1C, DENR, FEZ2, GGA1, ICOS, KSR1, LST1, NCAPH, NEU3, OTC, PILRA, PSG11, PSMA3, PTPN9, QRSL1, RBM15, RPL5, SLAMF1, SLC11A1, SLC26A4, SLC66A1, SLCO5A1, SSR1, STAB1, TAF10, TFEC, TMEM147, TOE1, USP1, USP10, VN1R1, ZNF394, ZNF548
Column: KEPI_A_2318506_SM1164.xlsx-Table_S2-Unnamed_64

Genes (44): ALG13, ANKS1A, ATP6AP2, BCL10, CCL8, CLEC4E, DYNLT1, FCRL2, GPRC5D, HSPH1, KBTBD4, KCNK13, MBOAT7, MBTPS1, METTL9, MTMR6, NEK4, NUDT9, NUP214, OGFR, ORMDL2, PAX5, PDCD6IP, PEX2, PHLDB1, PIKFYVE, PPID, PSMB2, PYHIN1, RAD23A, RPL8, RUVBL1, SLC1A7, SLC5A7, SNX5, SSR4, TMEM126B, TMEM33, TUBGCP5, UBQLN2, USP10, VTI1B, ZAP70, ZMPSTE24
Column: KEPI_A_2318506_SM1164.xlsx-Table_S2-Unnamed_65

Paper: PMC10936651 (part 2 of 3)
